Paper: PMC4103868
Gene lists read by software from the paper's tables and supplementary files (Rummagene). Names were converted to human gene symbols, whatever the organism studied; row order is not kept.

Column: pone.0103050.s005.xlsx-Sheet2-Gene
Caption: **Table S4**  Overlap of PC-Meta markers between MEK inhibitors, PD-0325901 and AZD6244, and reported signature in [12] . (XLSX)  Click here for additional data file
Genes (164): ACADS, ADAMTS3, ADAP1, AFMID, AKAP1, ALPK2, ARHGAP23, ARHGEF16, ARHGEF17, ARMH4, ASB13, ATXN7L3B, BASP1, BBS9, BDNF, BEND6, BTG3, BTN2A1, BTN2A2, C12orf75, C2orf72, CACNA2D3, CALM2, CAPN15, CAVIN1, CCDC80, CCL2, CCN1, CES2, CHD7, CHST14, CLN6, COL12A1, COL1A1, COQ8A, CPLANE1, CRIM1, CUL4B, DCAF8, DDC, DENND2A, DSE, DUSP1, DUSP6, ELF1, ENOSF1, ENTR1, EPB41L4B, ERBB3, ERMP1, ESRP1, ESRRA, ETV4, FAM229B, FERMT1, FGF2, FZD2, GAS2, GAS6, GDI1, GJB1, GLI2, GNG11, GPR176, GPX8, HDHD3, HERC5, HIVEP1, HOOK1, HSF2BP, IL6, JAZF1, KAT2B, KATNAL1, LAPTM4A, LHFPL6, LIAS, LMTK2, LOC728392, LYZ, MAGEH1, MAP1B, MGST2, MIA2, MICB, MID2, MKX, MN1, MRAS, MRC2, MSRB3, MTRF1, MYB, MYBL1, MYL6, NBEAL2, NDRG2, NGF, NNMT, NOP14, NPAS2, NR1H3, NR3C1, NUAK1, NUAK2, OPTN, OXTR, PARD3B, PARVA, PEA15, PGPEP1, PHF1, PHTF2, PLEKHG4B, PLEKHH1, PLEKHJ1, PPP1R16A, PRR5, RAB23, RALGAPA2, RREB1, RTL8C, S1PR1, SARS2, SCARA3, SEMA4G, SHISA4, SIDT1, SLC19A2, SLC25A10, SLC8A1, SLC9A6, SLIT3, SPATA13, SPDL1, SPRY1, SPRY2, TBC1D19, TCEAL9, TCF4, TENT5B, TFF3, TGFB2, TGFBRAP1, TLR6, TMC6, TMEM250, TMEM263, TMTC3, TRPC1, TRUB2, TTLL12, TUBA1A, TXN2, UBE2J1, UBN2, UBQLN2, VASN, YIPF5, YPEL5, ZDHHC2, ZNF552, ZSCAN26, ZXDA

Column: pone.0103050.s006.xlsx-Topotecan-GeneSymbol
Caption: ; **Table S5**  List of significant PC-Meta pan-cancer markers identified for each of 20 drugs. (XLSX)  Click here for additional data file
Genes (741): ABCA5, ABCC3, ABCE1, ABHD4, ABLIM3, ACLY, ADAT2, ADAT3, ADCY3, ADGRG2, ADSL, AFG2B, AGBL5, AGO2, AGPAT5, AHCY, AHSA1, ALKBH2, ALYREF, ANAPC5, ANAPC7, ANLN, ANP32A, ANP32B, AP3M1, AP4B1, AP5Z1, APAF1, ARF4, ARHGAP11A, ARHGAP19, ARL6IP6, ARMC8, ARRB2, ASF1B, ATAD2, ATIC, ATOSA, ATP5F1D, ATP6V0E1, AURKB, BARD1, BAZ1A, BCAM, BCCIP, BCL2L12, BCL3, BCLAF1, BET1, BIRC5, BMP1, BMS1, BORA, BRAT1, BRCA2, BRD7, BRIP1, BUB1, BUB1B, BUB3, BUD13, C14orf93, C19orf12, C1QBP, C2orf69, C4BPB, C4orf46, C9orf40, CACFD1, CAD, CAMK1, CAPRIN1, CASC3, CASP8AP2, CBFB, CCDC138, CCDC146, CCDC59, CCDC77, CCDC88A, CCNA2, CCNE2, CCNF, CCNG2, CCNT2, CCP110, CCT2, CCT4, CCT7, CCT8, CD63, CDC123, CDC25A, CDC40, CDC7, CDCA4, CDCA5, CDCA7, CDCA8, CDH6, CDK1, CDK20, CDT1, CEACAM1, CENPE, CENPH, CENPK, CENPM, CENPU, CEP120, CEP55, CEP57L1, CEP78, CEP83, CFAP20, CHAC2, CHAF1A, CHAF1B, CIPC, CIT, CKAP2L, CKS2, CLDN4, CLIC5, CLPP, CLSPN, CNGA1, CNOT10, CNTRL, COL21A1, COPRS, COPS3, COQ3, CPAP, CPSF2, CPSF6, CREB1, CREBRF, CRLF3, CSNK1G2, CSTF3, CTAGE1, CTDNEP1, CTDSPL2, CTSA, CTSD, CTSO, CUL3, CXCL12, CYB5R1, CYB5R5, CYP27B1, DAAM1, DARS1, DAZAP1, DBR1, DCAF1, DCAF15, DCLRE1A, DCLRE1B, DDR1, DDX18, DDX21, DDX55, DEPDC1, DEPDC1B, DEPDC4, DHODH, DHPS, DHX15, DHX33, DHX57, DHX9, DIMT1, DLGAP5, DNA2, DNAAF10, DNAAF5, DNAJC7, DNMT1, DOK5, DTL, DUS3L, DUSP10, DUT, E2F7, E2F8, EEF1AKMT2, EEF2, EIF2AK3, EIF2S1, EIF3A, EIF3D, EIF3E, EIF3H, EIF3L, EIF5A, ELAVL1, ELP1, ELP6, EP400, ERCC3, ERGIC3, ERH, ESCO2, ESPL1, EXOSC2, EXOSC3, EXOSC7, EXOSC8, EXOSC9, EZH2, FAM216A, FAM32A, FANCA, FANCE, FANCG, FANCM, FBL, FBXL6, FBXO45, FBXO5, FEN1, FKBP2, FKBP5, FOXO4, FTH1, FXN, GAR1, GART, GCFC2, GDI2, GDPD5, GINS1, GLMN, GMNN, GNPNAT1, GNS, GPATCH11, GPN3, GPRC5B, GRAMD2B, GSTCD, GTF2F1, GTPBP4, GTSE1, H1-4, H4C3, HAUS1, HAUS2, HAUS6, HBP1, HDAC11, HDHD5, HEATR5A, HEXA, HM13, HMGB1, HMGB2, HNRNPA1, HNRNPA3, HNRNPC, HNRNPD, HNRNPDL, HNRNPF, HNRNPH3, HNRNPM, HNRNPR, HNRNPU, HPRT1, HSF2, HSPA14, HSPA4L, HSPB8, HSPG2, HTRA2, ID2, IFITM10, IFT46, IGFBP5, IKZF2, ILF3, ING5, IPO5, IPO7, IRAK1BP1, ITGAV, ITGB3BP, ITGB5, ITGB8, JUP, KATNB1, KBTBD6, KCNRG, KHDRBS1, KHSRP, KIAA0040, KIF11, KIF14, KIF15, KIF20B, KIF22, KIF2C, KITLG, KLHL8, KLK6, KMT5A, KNTC1, L1CAM, L2HGDH, LAMC1, LAMP1, LAMP2, LANCL1, LBH, LBR, LCN2, LIG1, LMAN2L, LMCD1, LMNB1, LMNB2, LRP1, LRRC40, LRRC8B, LSM11, LSM2, LSM6, LSM7, LYAR, MAGED2, MAGOH, MAPK8, MARCHF5, MBD3, MBLAC2, MBNL1, MCAT, MCM10, MCM2, MCM3, MCM4, MCM5, MCM6, MCM7, MCMBP, MED24, MED30, MED4, MELK, MESD, MET, METAP1, METAP2, MFGE8, MGAT4B, MIS18A, MISO1, MKI67, MLLT10, MND1, MOSPD1, MPHOSPH9, MRM3, MRPL12, MRPL19, MRPL30, MRPL37, MRPL42, MRPL50, MRPL54, MRPS16, MRPS27, MRPS28, MRPS9, MSH2, MSL2, MST1, MTF2, MTHFD1, MTPAP, MTREX, MVB12A, MYB, MYBBP1A, MZT1, NAA16, NABP2, NACA, NAE1, NANP, NASP, NAT10, NCAPD2, NCAPD3, NCAPG, NCAPG2, NCAPH, NCBP1, NCBP2, NDC1, NDUFA1, NEDD9, NEIL3, NEK2, NELFA, NEMF, NEU1, NF1, NFYB, NIP7, NLE1, NOC3L, NOC4L, NOL12, NOLC1, NOM1, NONO, NOP56, NOP58, NOPCHAP1, NOTCH1, NOXA1, NPC2, NPM3, NRXN3, NSD2, NSMCE4A, NTF3, NTN4, NUCLEOLIN, NUDC, NUDCD1, NUDT21, NUDT5, NUF2, NUFIP1, NUP188, NUP205, NUP35, NUP37, NUP54, NUP58, NUP88, NUSAP1, OAZ3, ODF2, OGFOD1, OIP5, OLA1, ORC1, ORC2, ORC6, OSBP2, PA2G4, PAICS, PAK1IP1, PAPOLA, PARP2, PARPBP, PASK, PCLAF, PCNA, PDCD11, PDCD2L, PDCL, PDE3B, PDSS1, PES1, PFAS, PFKFB2, PGAM5, PGCKA1, PGM2, PHF5A, PI3, PIF1, PIGL, PIN1, PITPNB, PKN3, PLA2G12A, PLAAT2, PLD3, PLK1, PLK4, PNP, POLD1, POLE, POLE2, POLR1B, POLR1E, POLR2D, POLR2F, POLR2I, POLR3G, POLR3K, POP1, PPAT, PPIA, PPIC, PPIH, PPM1G, PPP1CC, PPP2R2C, PPP2R5B, PPP2R5D, PRAG1, PRDX3, PRIM1, PRIM2, PRKDC, PRMT3, PRPF38A, PRPF39, PRPF40A, PRPS2, PSAP, PSIP1, PTBP1, PTPN11, PTPRM, PUF60, PUM3, PUS1, PXMP2, RAB30, RAB5B, RACGAP1, RAD21, RAD23A, RAD51, RAD51AP1, RAD51C, RAD54L, RAVER1, RAVER2, RBM12, RBM14, RBM17, RBMX, RCC1, REPS2, RFC2, RFC3, RFC5, RFTN2, RFWD3, RFXAP, RIOK1, RIPK4, RLIM, RMI1, RMND5B, RNASEH2B, RNF126, RNF138, RNF214, RNF220, RORA, RPA3, RPF1, RPIA, RPL11, RPL35A, RPL36, RPL4, RPL5, RPL8, RPLP2, RPS6, RPUSD4, RRM1, RRM2, RRP12, RRP1B, RRP7A, RUVBL1, RUVBL2, SAAL1, SACS, SALL1, SAMD1, SART3, SASS6, SDHAF4, SEC31A, SEMA5A, SENP1, SERBP1, SETBP1, SF3A2, SF3A3, SFPQ, SFXN4, SGO1, SKA3, SLC10A3, SLC22A23, SLC25A19, SLC25A40, SLC26A11, SLFN11, SLIRP, SMARCC1, SMARCD2, SMC2, SMC3, SMC6, SMIM8, SMPD1, SNRNP48, SNRPA, SNRPB, SNRPD1, SNRPD3, SNRPF, SNU13, SP3, SPAST, SPIDR, SPR, SPRYD7, SPTLC3, SQSTM1, SRBD1, SRPK1, SRRM1, SRSF1, SRSF3, SRXN1, SSRP1, STAG1, STAT2, STK26, STMN1, STX10, STXBP6, STYX, SUPT16H, SUSD4, SVIL, SYNCRIP, SYTL2, TAF3, TAF5, TANGO6, TBC1D8B, TBC1D9B, TBCD, TCF3, TCHP, TCTA, TDP1, TDRD3, TEAD4, TEX30, TFAM, TFB1M, TGS1, THBS1, THG1L, THOP1, THRB, TIAM2, TICRR, TIMCC, TIMM23, TIPE1, TIPIN, TMA16, TMED3, TMEM127, TMEM140, TMEM147, TMEM18, TMEM184B, TMEM259, TMEM45A, TMEM47, TMEM86A, TMPO, TMX1, TNFRSF21, TNS3, TOM1L2, TOMM22, TPST2, TRA2B, TRAP1, TRDMT1, TRIM29, TRMT11, TSN, TSR1, TTK, TTLL12, TUBGCP3, TUFT1, U2SURP, UBE2H, UBE2N, UBE2T, UBE2V2, UBR7, UBXN7, UCK2, UNG, USP31, USP44, USP53, USP7, UTP18, VASN, VPS36, VRK1, WDCP, WDFY2, WDHD1, WDR43, WDR45, WDR5, WDR75, WDR76, WDR89, WRAP53, XRCC5, YEATS4, YIPF2, YJU2, YPEL3, ZCCHC7, ZDHHC21, ZEB2, ZGRF1, ZNF24, ZNF254, ZNF367, ZNF503, ZNF521, ZNF749

Column: pone.0103050.s006.xlsx-Irinotecan-GeneSymbol
Caption: ; **Table S5**  List of significant PC-Meta pan-cancer markers identified for each of 20 drugs. (XLSX)  Click here for additional data file
Genes (210): ADGRG2, ANAPC7, ANP32B, ARHGAP11A, ARHGAP19, ARMC6, ARSA, ATAD3A, AURKB, BCCIP, BCLAF1, BLMH, BUB1B, BUB3, BUD13, C1orf174, CALCOCO1, CBFB, CCDC138, CCDC59, CCNA2, CCNK, CCT2, CCT7, CD63, CDCA7, CDT1, CENPE, CENPK, CENPO, CEP135, CEP78, CHAC2, CHAF1B, CMTR2, CNBP, COQ3, CPSF6, CREBRF, CRLF3, CTSA, CTSD, DAZAP1, DDX21, DHX33, DIMT1, DNAJC7, DTYMK, EDEM2, EIF3B, ELP1, ERCC8, EXOSC3, EXOSC9, FANCA, FANCG, FBL, FBXO45, FBXO5, FOXM1, FUCA1, FXN, GDF15, GINS2, GLB1, GMNN, GNPTG, GNS, GPATCH3, GPN3, GPRC5B, GRN, GRWD1, H1-5, H2AZ1, HAUS1, HBP1, HDAC11, HES4, HEXA, HMGB2, HNRNPC, HNRNPD, HSPG2, ILKAP, ITPRIPL1, KATNB1, KIF11, KPNB1, LBH, LIN54, LRP1, LSM5, LSM6, LYAR, MAD2L1, MAN2B2, MBTPS1, MCM6, MCMBP, MFGE8, MIS18A, MND1, MPI, MRPL12, MRPL42, MTFP1, MTREX, NAA15, NAF1, NAGLU, NCAPG, NCAPH, NDC1, NDUFA9, NDUFAF4, NFS1, NFYB, NIP7, NLE1, NOC2L, NOL10, NOL11, NOL6, NPC2, NSMCE4A, NUCB1, NUDCD1, NUDT15, NUFIP1, NUP37, NUP54, OIP5, ORAI3, ORC1, ORC2, PARPBP, PDSS1, PFKFB2, PGAM5, PIK3IP1, PLK1, PLK4, POLD3, POLE, POLR1E, POLR3K, PPM1G, PRICKLE1, PRPF38A, PSAP, PSMD11, PSMD3, PSME3, PTBP1, PUS1, RACGAP1, RAD51AP1, RAD51C, RBM14, RBMX, RCC1, RFC5, RFXAP, RLIG1, RMI1, RNF126, ROMO1, RP9, RRM2, RRP12, RSRP1, SART3, SFXN1, SGO1, SKA3, SLC19A1, SLC25A19, SLFN11, SMC5, SNRNP25, SNRPA, SNRPD1, SNRPF, SRSF10, STAT2, STOML2, STRAP, TACO1, TAF5, TEAD4, TIMCC, TIMM13, TMEM230, TMEM45A, TMPO, TOMM5, TPP1, TRA2B, TROAP, TTC27, UBE2N, VASN, WDR5, WDR76, WRAP53, YEATS4, YPEL2, YPEL3, ZNF596

Column: pone.0103050.s006.xlsx-Panobinostat-GeneSymbol
Caption: ; **Table S5**  List of significant PC-Meta pan-cancer markers identified for each of 20 drugs. (XLSX)  Click here for additional data file
Genes (527): ABCA1, ABL2, ACAP3, ACOT9, ACVR1B, ACVR2B, ADAM12, ADAMTS1, ADRB2, AGMAT, AGPAT4, AHNAK2, AK5, AKAP1, AKAP5, AKR7A3, AMOTL2, ANP32A, AP1AR, AP1S2, APOE, ARF4, ARHGAP19, ARHGAP24, ARHGAP31, ARID2, ARL2, ARRDC3, ARSJ, ASRGL1, ATAD5, ATP6V0E1, BAG3, BAZ2A, BBS12, BBX, BCL3, BDH1, BDKRB1, BDNF, BEND3, BICC1, BIVM, BLID, C11orf68, C14orf93, CACNA1D, CADPS2, CALD1, CAMSAP3, CAV1, CAV2, CAVIN1, CCDC138, CCDC80, CCDC9B, CCL2, CCL5, CCN1, CD200, CD44, CD47, CD59, CD70, CELSR2, CENPU, CEP350, CHAF1A, CHCHD2, CHD4, CHDH, CHIC2, CHST3, CKB, CLCF1, CLIP4, CLN6, CNN3, CNTNAP2, CNTRL, COG7, COL12A1, COL13A1, COQ10B, CPA4, CPSF4, CPSF6, CRACD, CREBRF, CRIM1, CTCF, CTNNA1, CXCL8, CYLD, DCBLD2, DCUN1D3, DCXR, DDC, DDX55, DDX60, DENND5A, DEPDC4, DHX9, DMAC2, DNA2, DNAJC18, DNMT3A, DOCK10, DPYD, DRAP1, DUS1L, EFEMP1, EGFR, EHD2, EHMT2, EIF2AK2, EIF3B, EIF4EBP2, ELL2, EML5, ENTPD5, EP300, EPB41, EPCAM, EPG5, EPOP, EPSTI1, ERBB3, ERH, ERMP1, ESPN, ETS1, EXOC6, EXT1, F2R, FADS3, FAM117B, FBRSL1, FBXW11, FCGRT, FEZ2, FGF1, FGF2, FGFR4, FHIP2A, FHL1, FHL2, FHOD3, FILIP1, FLG, FLNA, FOSL1, FOXA1, FOXD1, FXN, FXYD5, GADD45A, GADD45B, GBE1, GBP1, GBP3, GDI1, GFPT2, GGCT, GINM1, GLIPR1, GLIS2, GLIS3, GNG11, GNG12, GOLT1A, GPX8, GRAMD4, GRTP1, GSTCD, GTF3C5, GULP1, GXYLT1, GXYLT2, H1-4, HADH, HBEGF, HCCS, HEG1, HELZ2, HIF1A, HILPDA, HIVEP2, HLA-C, HLA-E, HLTF, HLX, HMGB1, HMGXB4, HRCT1, HRH1, HSPG2, HTRA1, IFI44, IFI6, IFIT1, IFIT2, IFIT3, IFIT5, IFITM1, IGFBP3, IGIP, IKBIP, IL15, IL17RB, IL1B, IL6, IL6ST, IL7R, ILF2, IRF1, IRF9, ISOC1, ITGA3, ITGA5, ITPRIPL1, KAT2B, KATNAL1, KDM2B, KNTC1, KRABD4, KRT80, KRT86, LARP6, LATS2, LGALS1, LHFPL6, LIG1, LIN28B, LLGL2, LMNA, LOXL2, LRP12, LRP4, LRRCC1, LRRK1, LSM6, LSM7, LYPD1, MACF1, MAGEH1, MAMLD1, MAP3K14, MAP3K20, MAP7D1, MAP7D3, MAPKAPK5, MBNL3, MCM5, MCM7, MED24, MED6, METTL8, MFGE8, MID2, MILR1, MIS18A, MMP1, MOSMO, MOSPD2, MPHOSPH10, MPST, MRM2, MRPL32, MSH2, MSI2, MSN, MSRB3, MTARC1, MVP, MYB, MYBL1, MYH9, MYOF, NABP1, NASP, NBEAL2, NCAM1, NCOA7, NDEL1, NDFIP1, NDRG2, NDUFS1, NEK3, NGF, NHS, NIPSNAP1, NIPSNAP2, NLRC5, NME1, NNMT, NPC1, NR3C1, NSMCE4A, NUAK2, NUP210, NUP62CL, OGFRL1, OPTN, ORC1, ORC2, OSMR, OVOL2, P3H2, PAFAH1B3, PAPOLA, PARD3B, PARP14, PARVA, PASK, PATZ1, PCLAF, PDE1C, PDE3B, PDE4B, PDE7A, PDP1, PEA15, PGD, PGM1, PHF5A, PIK3C2B, PLAAT4, PLCH1, PLEKHA3, PLEKHJ1, PLK4, PLLP, PLSCR1, PLSCR4, PMF1, PML, PMP22, PNPLA6, POFUT2, POLD4, POLE, POLE2, POLK, POLR2F, POLR3B, PORCN, POU2F1, PPIA, PPP1CC, PPP1R15A, PPP1R18, PPP2R3A, PPP2R5B, PRICKLE1, PRNP, PRSS23, PRUNE1, PRXL2A, PSMB8, PSMB9, PTGFR, PTPMT1, PTPN11, PTPN14, PUM2, PURA, PXDC1, PXMP2, RAB11FIP4, RANBP1, RAP1GAP, RAPGEF5, RARS1, RBAK, RBM15B, RBMS2, RBMS3, REEP6, RELA, RFTN1, RIOK3, RIPK2, RNF144A, RNFT1, RPA3, RRAS2, RSBN1L, RTKN2, RTL8C, S100A2, SAFB, SAMD9L, SARS2, SBK1, SBNO1, SCML1, SEMA4G, SEMA6A, SEPTIN3, SERINC3, SERPINB7, SERPINE1, SERPINE2, SERTAD2, SGTB, SH3BGRL3, SH3GLB1, SHFL, SIL1, SIN3B, SIRAL2, SLC22A4, SLC25A10, SLC26A2, SLC27A4, SLC2A1, SLC2A12, SLC39A13, SLC40A1, SLC5A6, SLC67A2, SLIT3, SLPI, SMAD3, SMARCD2, SNAPC1, SNRNP25, SNRPD3, SNX19, SNX21, SNX24, SNX7, SP100, SP110, SPDL1, SPOCD1, SRSF1, SRSF2, ST6GALNAC5, STAC, STAT2, STC2, STING1, STK10, STK17A, STRBP, STX5, SUPT16H, SYDE1, SYNJ1, SYNPO, TAF3, TAP1, TAP2, TBC1D19, TBC1D25, TBC1D9B, TBCD, TFAM, TFE3, TGFB2, TGFBI, TGFBR2, THBS1, TIMELESS, TIMP1, TIMP2, TLCD5, TMC6, TMEM150A, TMEM167B, TMEM177, TMEM258, TMEM47, TMEM97, TMEM98, TMOD2, TMPO, TNFRSF12A, TNIP1, TOR2A, TPM1, TPR, TPRA1, TPRG1L, TRUB2, TSPAN17, TSPAN4, TST, TTC1, TTC9C, UBE2N, UBE2W, UBTD1, UFM1, ULBP2, ULK3, UST, VEGFA, VIM, VPS36, VRK1, WDR12, WDR59, WHR1, WWOX, WWTR1, XAF1, YIPF5, ZBED4, ZBTB39, ZBTB4, ZBTB42, ZC3H12C, ZCCHC3, ZNF195, ZNF229, ZNF511, ZNF552, ZNF620, ZNF664, ZNF678, ZNF74, ZNFX1, ZSCAN21, ZYX

Column: pone.0103050.s006.xlsx-PD-0325901-GeneSymbol
Caption: ; **Table S5**  List of significant PC-Meta pan-cancer markers identified for each of 20 drugs. (XLSX)  Click here for additional data file
Genes (162): ACADS, ADAMTS3, ADAP1, AFMID, AKAP1, ALPK2, ARHGAP23, ARHGEF16, ARHGEF17, ARMH4, ASB13, ATXN7L3B, BASP1, BBS9, BDNF, BEND6, BTG3, BTN2A1, BTN2A2, C12orf75, C2orf72, CACNA2D3, CALM2, CAPN15, CAVIN1, CCDC80, CCL2, CCN1, CES2, CHD7, CHST14, CLN6, COL12A1, COL1A1, COQ8A, CPLANE1, CRIM1, CUL4B, DCAF8, DDC, DENND2A, DSE, DUSP1, DUSP6, ELF1, ENOSF1, ENTR1, EPB41L4B, ERBB3, ERMP1, ESRP1, ESRRA, ETV4, FAM229B, FERMT1, FGF2, FZD2, GAS2, GAS6, GDI1, GJB1, GLI2, GNG11, GPR176, GPX8, HDHD3, HERC5, HIVEP1, HOOK1, HSF2BP, IL6, JAZF1, KAT2B, KATNAL1, LAPTM4A, LHFPL6, LIAS, LMTK2, LOC728392, LYZ, MAGEH1, MAP1B, MGST2, MIA2, MICB, MID2, MKX, MN1, MRAS, MRC2, MSRB3, MYB, MYBL1, MYL6, NBEAL2, NDRG2, NGF, NNMT, NOP14, NPAS2, NR1H3, NR3C1, NUAK1, NUAK2, OPTN, OXTR, PARD3B, PARVA, PEA15, PGPEP1, PHF1, PHTF2, PLEKHG4B, PLEKHH1, PLEKHJ1, PPP1R16A, PRR5, RAB23, RALGAPA2, RREB1, RTL8C, S1PR1, SARS2, SCARA3, SEMA4G, SHISA4, SIDT1, SLC19A2, SLC25A10, SLC8A1, SLC9A6, SLIT3, SPATA13, SPDL1, SPRY1, SPRY2, TBC1D19, TCEAL9, TENT5B, TFF3, TGFB2, TGFBRAP1, TLR6, TMC6, TMEM250, TMEM263, TMTC3, TRPC1, TRUB2, TTLL12, TUBA1A, TXN2, UBE2J1, UBN2, UBQLN2, VASN, YIPF5, YPEL5, ZDHHC2, ZNF552, ZSCAN26, ZXDA

Column: pone.0103050.s006.xlsx-AZD6244-GeneSymbol
Caption: ; **Table S5**  List of significant PC-Meta pan-cancer markers identified for each of 20 drugs. (XLSX)  Click here for additional data file
Genes (8): CRIM1, FZD2, LYZ, MGST2, MTRF1, SPATA13, SPRY2, TCF4

Column: pone.0103050.s006.xlsx-17-AAG-GeneSymbol
Caption: ; **Table S5**  List of significant PC-Meta pan-cancer markers identified for each of 20 drugs. (XLSX)  Click here for additional data file
Genes (152): ABCC3, ACOT9, ACTR3, AIFM2, AKR1C1, AKR1C2, AKR1C3, ALDH3A2, ANGPT1, ANKRD6, AP4M1, ARFIP1, ARHGEF11, ATP9B, CACNA2D3, CCNO, CHGB, CISD3, CNN3, COL11A1, CRIM1, CTCF, CTDSP1, DBN1, DCTD, DNAJC18, DNAJC3, ECHS1, EHBP1L1, ELF1, ELL3, EMP2, EPHX1, ERBB2, ERMP1, ERRFI1, FAM114A1, FAM234A, FBXW5, FBXW7, FILIP1, FLNA, FNDC10, FTL, FXYD6, FYN, G6PD, GCLC, GDAP1, GDF15, GOLGA7, H2AJ, HDAC4, HIVEP3, IDH1, IGDCC4, INO80, IRF2, KBTBD8, KRT10, LDLRAP1, LGALS3, LNP1, LONRF3, LRCH2, LRP8, LTBP1, MAFG, MAML3, MAP7, MARCKS, MGP, MGST1, MIEN1, MLKL, MLPH, MOCOS, MTMR11, MYOF, NACA2, NAXE, NBEAL2, NQO1, NR4A2, ORC1, OSBPL11, PCSK1N, PDRG1, PER2, PGAP3, POU4F1, PPA2, PRICKLE1, PSMD10, PTP4A1, RAB3IL1, RC3H1, REST, RNF182, RNPEP, RPS27L, S100A2, S100A4, S100A6, SCAMP5, SCG2, SERPINB1, SESN3, SLC27A2, SLC49A4, SLC7A11, SLK, SMIM15, SNCA, SPATA13, SPRED1, SQSTM1, SRXN1, ST3GAL6, STAC, SYCP2, SYPL1, SYT14, TANK, TEKTL1, TENM2, TEP1, THBS1, TM2D2, TMEM170B, TMEM62, TMEM87A, TOR3A, TPST1, TSKU, TSPAN7, TSPAN9, TSPO, TST, TXN, UBE2E2, UBN2, UGDH, UST, VTA1, WASF1, WDR1, WWP2, ZBTB10, ZBTB7A, ZFHX4, ZNFX1

Column: pone.0103050.s006.xlsx-Lapatinib-GeneSymbol
Caption: ; **Table S5**  List of significant PC-Meta pan-cancer markers identified for each of 20 drugs. (XLSX)  Click here for additional data file
Genes (67): ABHD17C, ACAT1, ANO1, ATP8B1, CDC50B, CEACAM6, CEP19, COQ10A, DYNC2H1, DYRK3, ELMO3, EPHA1, EVPL, F11R, FA2H, FAM216A, FAM229B, FXYD3, GLT8D1, GRHL1, ICA1L, IKBIP, IRF6, ITGB3, JUP, KIAA1586, KIF13B, KLF5, KLHL15, LAD1, LSR, MAP7, MARVELD2, MISP, NHSL3, NPAT, NR2F1, OSBPL6, OVOL1, PLEKHG3, PLEKHO1, POGLUT2, PTBP3, RAPGEF5, RASSF9, RRBP1, S100A14, SACK1H, SDC1, SDR16C5, SGTB, SH3YL1, SLC6A14, SOX13, SPINT2, SPMIP4, STARD10, STXBP2, TC2N, TMEM121, TMEM154, TPST1, TTC28, TULP3, ZHX2, ZNF239, ZNF709

Column: pone.0103050.s006.xlsx-Paclitaxel-GeneSymbol
Caption: ; **Table S5**  List of significant PC-Meta pan-cancer markers identified for each of 20 drugs. (XLSX)  Click here for additional data file
Genes (8): BIRC2, CD36, EFHD1, LAMB2, NIPAL3, NPTX2, SERPINA1, SPRR1B

Column: pone.0103050.s006.xlsx-TAE684-GeneSymbol
Caption: ; **Table S5**  List of significant PC-Meta pan-cancer markers identified for each of 20 drugs. (XLSX)  Click here for additional data file
Genes (7): FCMR, IFFO1, SLC19A2, STIM2, STK26, TNFRSF19, TNIP1

Column: pone.0103050.s006.xlsx-TKI258-GeneSymbol
Caption: ; **Table S5**  List of significant PC-Meta pan-cancer markers identified for each of 20 drugs. (XLSX)  Click here for additional data file
Genes (32): AFG2A, CCNA2, CZIB, DCTD, EIF3L, ETFDH, EXOSC9, FIP1L1, H2BC5, HNRNPDL, HNRNPH3, KATNIP, KHDRBS1, MCM5, METAP2, MRPS27, NHEJ1, NUP54, ORC1, OSBPL2, PAICS, POLR3B, RNF126, SLC9A8, SLPI, SNRPF, SRP72, TAF5, THRAP3, TIMELESS, TINAGL1, ZNFX1

Column: pone.0103050.s004.xlsx-Sheet1-Unnamed_0
Caption: **Table S3**  Overlap of PC-Meta markers between TOP1 inhibitors, Topotecan and Irinotecan. (XLSX)  Click here for additional data file
Genes (134): ADGRG2, ANAPC7, ANP32B, ARHGAP11A, ARHGAP19, AURKB, BCCIP, BCLAF1, BUB1B, BUB3, BUD13, CBFB, CCDC138, CCDC59, CCNA2, CCT2, CCT7, CD63, CDCA7, CDT1, CENPE, CENPK, CEP78, CHAC2, CHAF1B, COQ3, CPSF6, CREBRF, CRLF3, CTSA, CTSD, DAZAP1, DDX21, DHX33, DIMT1, DNAJC7, ELP1, EXOSC3, EXOSC9, FANCA, FANCG, FBL, FBXO45, FBXO5, FXN, GMNN, GNS, GPN3, GPRC5B, HAUS1, HBP1, HDAC11, HEXA, HMGB2, HNRNPC, HNRNPD, HSPG2, KATNB1, KIF11, LBH, LRP1, LSM6, LYAR, MCM6, MCMBP, MFGE8, MIS18A, MND1, MRPL12, MRPL42, MTREX, NCAPG, NCAPH, NDC1, NFYB, NIP7, NLE1, NPC2, NSMCE4A, NUDCD1, NUFIP1, NUP37, NUP54, OIP5, ORC1, ORC2, PARPBP, PDSS1, PFKFB2, PGAM5, PLK1, PLK4, POLE, POLR1E, POLR3K, PPM1G, PRPF38A, PSAP, PTBP1, PUS1, RACGAP1, RAD51AP1, RAD51C, RBM14, RBMX, RCC1, RFC5, RFXAP, RMI1, RNF126, RRM2, RRP12, SART3, SGO1, SKA3, SLC25A19, SLFN11, SNRPA, SNRPD1, SNRPF, STAT2, TAF5, TEAD4, TIMCC, TMEM45A, TMPO, TRA2B, UBE2N, VASN, WDR5, WDR76, WRAP53, YEATS4, YPEL3
